Paper: PMC12644728 (part 1 of 5)
Source: Rummagene, which extracts columns of genes from supplementary tables. Genes are given as human symbols even where the study used another organism, and not in the table's order.

Column: 41598_2025_Article_25463.nxml-Table_1-Target
Genes (5): COL4A1 CXCL17 GULP1 ITGA6 STC1

Column: 41598_2025_25463_MOESM2_ESM.xlsx-Table_S2-Unnamed_0; 41598_2025_25463_MOESM2_ESM.xlsx-Table_S2-Supplementary_Table_2_12_genes_selected_for_stepwise_Cox_regression_multivariate_analysis
Genes (11): BORCS7 COL4A1 GATM GMNN GULP1 ITGA6 MTHFS NPNT SPRYD4 STC1 TRAF5

Column: 41598_2025_25463_MOESM5_ESM.xlsx-Table_S5_PanImmune_GeneSet-Unnamed_2
Genes (220): ABAT ABCA1 ABCC3 ABCD1 ACADM ACP5 ACSL1 ACTA2 ACTG1 ACTN4 ACVR1B ACVRL1 ADAM15 ADAM8 ADAMDEC1 ADAMTS1 ADAP2 ADH1A ADIPOQ AFF3 AGTRAP AIF1 ANG ANLN AOC1 APOL1 ARHGAP15 ATM AXL AZGP1 B2M BANK1 BATF3 BCL6 BIRC3 BIRC5 BLK BMP1 C1QA C3 C3AR1 C5AR1 CA4 CASP5 CCL1 CCL13 CCL2 CCL22 CCL4 CCL5 CCR2 CD160 CD163 CD19 CD1A CD1B CD2 CD209 CD22 CD244 CD27 CD274 CD28 CD3D CD3E CD53 CD68 CD72 CD74 CD79A CD79B CD8A CD8B CD96 CDC14A CDH5 CDK2 CDK7 CDKN3 CDT1 CEP78 CHI3L2 CLC CLDN3 CMA1 COL1A1 COL3A1 CORO1A CPA3 CREB1 CSF3R CTLA4 CTSS CTSW CXCL1 CXCL10 CXCL13 CXCL9 CXCR5 CYP27A1 CYTH4 DAB2 DACH1 DCN DUSP2 EEF1A1 EFNB3 F13A1 FASLG FCN1 FGFR3 FOXP3 FPR1 FUCA1 FYN GBP1 GIMAP4 GPR146 GZMA GZMB H2AC13 HAMP HLA-A HLA-DMA HLA-DPA1 HLA-DPB1 HLA-DRA HLA-E HLA-G HSPA1B ICAM1 ICOS ICOSLG IDO1 IFI27 IFI44 IFIT3 IFNA10 IFNAR2 IFNG IGLL1 IGSF6 IL10 IL10RA IL11 IL13 IL13RA2 IL17A IL21R IL2RG IL5RA IL7R JAK3 JAML KCNJ13 KDM6B KIR2DL1 KIR3DL2 KLRD1 KLRF1 KRT5 LAG3 LILRA4 LILRB4 MAP3K10 MARCO MMP12 MMP3 MMP9 MS4A1 MS4A2 MX1 NCOR2 NCR1 PARP2 PARP4 PDCD1 PDCD1LG2 PDPN PLEK PMCH POLD3 PRF1 PRG2 PRKCQ PTPRCAP RAD50 RAF1 RASSF1 RNASEH2A RSAD2 RUNX2 SEL1L3 SHFL SIGLEC9 SLAMF6 SLC22A3 SLC35D2 SOX9 SPTBN2 SRPX STAT1 TAP1 TMEM176B TNF TNFRSF10B TNFRSF11B TNFRSF17 TREM1 TSPAN8 TYROBP UNG UQCRB WARS1 WIPF1 ZAP70 ZBTB16 ZNF532 ZNF831 ZNRF2

Column: 41598_2025_25463_MOESM5_ESM.xlsx-Table_S5_PanImmune_GeneSet-Unnamed_3
Genes (216): ACTG2 ACTN1 ACVR1C ADCY9 ADD3 ADGRE1 ADGRG1 ADM ADORA3 AHI1 AIF1 ALCAM ALDH9A1 ALPK1 ANK1 ANXA5 APBB1IP APLN APOE APOH APOL6 AQP3 AQP9 ASPM ATM AXL B2M BANK1 BLK BMP10 BST2 BTLA C5 CASP3 CCL17 CCL19 CCL2 CCL3 CCL4 CCNA2 CCNB1 CCR1 CCR5 CD14 CD19 CD1B CD1C CD1D CD209 CD274 CD28 CD3D CD3E CD3G CD4 CD52 CD68 CD70 CD74 CD79B CD8A CD8B CDA CDC25C CDK4 CDKN1A CEACAM3 CEBPA CETN2 CLDN7 CLEC14A CLEC4C CLIC5 COL1A2 COL2A1 COL3A1 CPA3 CSF1R CSF2 CSRP3 CST7 CTLA4 CTSG CXCL10 CXCL11 CXCL12 CXCL13 CXCL5 CXCL8 CXCR4 CYBB CYP4F3 EBI3 EEF1B2 EMP3 ENTPD5 EOMES EZH2 F11R FCER1A FCGR3B FN1 FOXP3 GBP1 GIMAP5 GNLY GPR183 GRB2 GRIN1 GZMA GZMB H2AC11 HLA-A HLA-B HLA-DMB HLA-DRA HLA-DRB1 HLA-G HSD17B11 HSPA1A ICOS IDO1 IFI44L IFNA13 IFNGR1 IGFBP6 IGH IL10RB IL12A IL12B IL13RA2 IL17RA IL18BP IL1A IL2 IL2RG IL4 IRF1 IRF5 ITGA4 ITGB8 KCNH2 KIR2DL1 KIR2DL2 KIR2DL3 KLHL6 KLRC1 KLRF1 KLRK1 LAMP3 LCK LGALS4 LILRB2 LRBA LSM3 LTA MARCKSL1 MLH3 MMP9 MNDA MS4A1 MS4A6A MX1 MYC NCF2 NCF4 NCOR2 NDC80 OAS3 PARP3 PDCD1 PDCD1LG2 PI3 POLD3 POU2AF1 PRF1 PRICKLE2 PSAT1 RBP1 RHOA RHOH ROR2 S100A12 SASH3 SELENOP SELP SERPINE2 SESTD1 SHANK2 SIGLEC7 SLAMF7 SLCO2B1 SLPI SMC3 SMUG1 SPON2 STAT1 TARP TCL1A TGFB1 TNFRSF10C TNFRSF13B TNFSF10 TP63 TPSAB1 TSPAN32 TWIST1 UBD VASH1 VEGFC WDFY4 WWP1 XCL2 ZAP70 ZNF207 ZNF44

Column: 41598_2025_25463_MOESM5_ESM.xlsx-Table_S5_PanImmune_GeneSet-Unnamed_4
Genes (219): ACP5 ACTA2 ACVR1 ACVR2A ADAM12 ADGRE1 ADM2 AHR ALDH3A2 AOAH APBB2 APOD AQP9 ARHGAP15 ASGR1 ATP6V1A AURKA BATF2 BCL2 BCL6B BLK BMI1 BMP15 BMPR1B BST1 BTN3A3 C1QA C3 CA2 CALR CAMP CASQ1 CCL17 CCL18 CCL24 CCL3 CCL4 CCL5 CCL8 CCR1 CCR10 CCR6 CCR7 CCRL2 CD19 CD1A CD1D CD1E CD22 CD27 CD274 CD33 CD37 CD3D CD3G CD48 CD74 CD79A CD84 CD86 CD8A CDH3 CDK6 CDKN2A CDKN3 CEACAM3 CENPF CIITA CKAP2 CLDN4 CMKLR1 CMTM6 CNR1 COL1A1 COL6A1 CPA3 CPM CSF1R CT45A1 CTLA4 CXCL10 CXCL2 CXCL9 CXCR1 CXCR2 DCN DNA2 DNMT1 EEF1D EME1 ENG ENPP2 ERBB2 EVI2B EZR F13A1 FCGBP FCRL3 FFAR2 FGD2 FGFBP2 FOSB FOSL1 FOXF1 FPR3 FUT3 FUT4 GIMAP6 GNLY GZMA GZMB GZMK H2BC13 HLA-B HLA-C HLA-DOA HLA-DOB HLA-DPB1 HLA-DQA1 HLA-DRB1 HLA-E HLA-F HMGB1 HPGDS HSD11B1 ICOSLG IDO1 IFI44 IFIH1 IFIT1 IFNA14 IFNGR2 IGF2R IGLL5 IL10RA IL11RA IL12B IL13 IL1B IL2RB IL5 INA ISG15 ITM2A JAK2 KIR2DL3 KIR3DL1 KLF2 L1CAM LAG3 LAIR1 LDB2 LGMN LRRC25 LRRC32 LRRC40 LTB LY9 LYN LYZ MBD4 MMP9 MNDA MS4A1 MSH6 MYO7A NCOR2 NR4A2 PAPLN PCED1B PDCD1LG2 PF4 PIM2 PLD4 POLD3 POU2AF1 PRF1 PTGIS QTRT1 RAC2 RGS4 RIGI RNASE6 RNASEH2A RORC RSAD2 S100A8 SASH3 SCG5 SEMA4D SP110 STAT1 STAT4 STAT5A STAT6 TAP1 TBX21 TCEA2 TCF12 TKTL1 TNFRSF10D TNFSF11 TNFSF14 TPSAB1 TRIM29 UBASH3A USP9Y VEGFD VSIR VTCN1 WAS WNT10B WNT5A WNT7B XAF1 XCL1 ZNF154 ZNF414 ZNF747

Column: 41598_2025_25463_MOESM5_ESM.xlsx-Table_S5_PanImmune_GeneSet-Unnamed_5
Genes (220): ACP5 ACVR2B ACVRL1 ADAM19 ADGRE1 AGRP AIF1 ALOX15 ANXA1 APP ARHGAP25 ARRB2 ASGR2 AURKB B2M BANK1 BASP1 BCL2A1 BCL2L1 BMP2 BMP6 BRIP1 BST2 BTLA C1QB CALD1 CANX CCL1 CCL13 CCL26 CCL4 CCL5 CCL8 CCR10 CCR3 CCR7 CD14 CD160 CD1E CD2 CD200 CD247 CD274 CD28 CD36 CD37 CD3D CD3E CD3G CD40 CD5 CD55 CD6 CD74 CD79A CD8A CDH1 CDK7 CENPA CHGB CLCN5 CLEC10A CLEC4E CLEC9A CLIC2 CNR2 COL3A1 COL6A2 CSRP2 CTLA4 CTSG CTSK CTSS CTSW CX3CR1 CXCL11 CXCL13 CXCL9 CXCR2 CXCR6 DEFA5 DOK5 DPT DST DUSP2 ECSCR EEF1G ERCC8 FAM111A FCAR FCER1G FCGR2A FEN1 FOXQ1 FPR2 GAS2 GATA3 GDPD5 GIMAP8 GIPR GNLY GPR65 GZMB H2BC18 HAL HAVCR2 HDC HLA-B HLA-C HLA-DMB HLA-DOB HLA-DQA1 HLA-DRA HLA-DRB1 HLA-DRB3 HLA-DRB5 HLA-E HS3ST2 HSPA4 IDO1 IFI6 IFIT1 IFNA16 IFNA2 IFNG IGH IGL IKZF2 IL12B IL12RB1 IL13 IL13RA1 IL2RB ISG15 ITGAM ITGAX ITGB2 JCHAIN KIR2DL4 KIR2DS1 KIR3DL2 KLF5 KYNU LAMB1 LAMP3 LAPTM5 LAT LGALS9 LILRB1 LIPA LOXL2 LTB LY9 MAGEA4 MDM2 MNDA MS4A1 MS4A4A MZB1 NCKAP1L NTN3 OCLN OGG1 PARP1 PARP12 PAX5 PCNX1 PDCD1 PHEX PIM2 PLA2G7 PLEKHH2 PNOC PPBP PRF1 PRG2 PRR5 PSMB9 PTGER4 RAD54B RGS1 RPA4 RPS28 RSAD2 S100A12 S100B SEMA3B SEMA3G SERPINE1 SHC1 SIDT2 SIGLEC5 SIGLEC6 SLC18A2 SLC7A7 SLC9A7 SP100 SPARCL1 STK17A SULT1C2 SYK TAP1 TIPIN TNFRSF11A TNFRSF17 TNFRSF1B TNFRSF9 TNFSF12 TNFSF14 TRAT1 UBD VEGFA VIPR1 VNN2 VSX1 WARS1 XCL1 ZCCHC7 ZEB1 ZNF384

Column: 41598_2025_25463_MOESM5_ESM.xlsx-Table_S5_PanImmune_GeneSet-Unnamed_6
Genes (216): ACVRL1 ADAM8 ADRB2 AGT AMPD2 ARHGAP12 ARHGAP9 ATP6V1B2 ATP8B4 BCL6 BEX3 BIRC5 BMP3 BMP4 BMX BTK BTLA C1QB C1QC CACNA2D2 CALR CAPN6 CCL11 CCL19 CCL22 CCL5 CCL7 CCL8 CCR2 CCR3 CCR4 CCR6 CD160 CD1A CD2 CD22 CD247 CD27 CD28 CD300LF CD33 CD37 CD3E CD4 CD40LG CD6 CD63 CD68 CD79A CD8A CDC42 CDC5L CDK5 CDKN1A CEACAM3 CEACAM5 CIDEA CLIC2 CNN1 CR2 CRYBB1 CSF1 CSF2RB CXCL10 CXCL13 CXCL9 CXCR1 CXCR2 CYP27A1 CYP4F3 DAPK1 DARS1 DCN DDB1 DDX60 DPP4 DRD4 EBI3 EDNRB EGR2 EGR3 EIF3D ESPNL ETS1 EVI5 FCER1A FCGR2B FCGR3B FCRL2 FLT3 FLT3LG FOXP1 FPR1 GIMAP7 GIPC1 GPI GPX1 GZMA GZMH HDAC9 HDC HLA-DMA HLA-DMB HLA-DPA1 HLA-DQB1 HLA-DRB1 HLA-DRB4 HLA-F HLA-G ICA1 ICAM1 ICAM2 IFI27 IFIT3 IFIT5 IFNA1 IFNA17 IGK IL10RA IL12RB1 IL12RB2 IL15 IL1B IL2RB IL32 IL3RA IL4 IL5RA ITGAX JAK2 JAML KCNJ15 KIR2DL5A KIR2DS5 KIR3DL1 KIR3DS1 KLRB1 KLRC3 LAG3 LAX1 LCK LCP2 LIG1 LILRB3 LRP1 LTB MAGEA3 MEGF9 MICA MMP12 MNDA MS4A2 MSR1 MUTYH MX1 MYCT1 MYH2 NCF2 NECTIN3 NUGGC OAS3 PARP4 PENK PHF10 PLA2G7 POLA2 POU2AF1 PPBP PRF1 RASSF1 REG3G REL RFX7 RPA4 RPN1 RSAD2 SAMSN1 SF1 SF3A1 SH2D1A SHFL SKAP1 SLAMF1 SLC25A37 SMC2 SOS1 SP140 SPARC SPP1 STAT1 TAP1 TAP2 TBX21 THBS2 TIGIT TIPE2 TM4SF19 TNF TNFAIP3 TNFRSF12A TNFSF13 TNFSF9 TNS1 TP53 TPSB2 TWIST2 TYK2 UPP1 USP51 VCAM1 VIM WARS1 XCL2 XYLT1 ZEB2 ZNF124

Column: 41598_2025_25463_MOESM5_ESM.xlsx-Table_S5_PanImmune_GeneSet-Unnamed_7
Genes (207): ACACB ADCYAP1R1 AGER AMBN AMHR2 AMT ANPEP APOD ARHGAP30 ARHGEF3 BCL2A1 BIN2 BIRC3 BLK BLNK BMP4 BUB1 C1QC C3AR1 C5AR1 CAMK2N1 CCL13 CCL18 CCL5 CCND1 CCR4 CCR5 CCR7 CD180 CD19 CD1A CD1B CD1C CD1D CD2 CD24 CD27 CD33 CD38 CD3D CD3G CD4 CD6 CD69 CD7 CD86 CD8A CDH2 CDH5 CDKN1B CENPE CETP CHI3L1 CLEC5A COL4A1 COL6A3 CPA3 CSNK2A2 CTSK CX3CL1 CXCL10 CXCL14 CXCR2 DDB2 DHFR DTL EEF1A2 EIF3E EIF4A1 EPSTI1 EXOC7 EZH2 FABP1 FABP4 FCGR3A FCGR3B FCN1 FCRL2 FDCSP FEN1 FEZ1 FGF2 FGF7 FN1 FPR1 GABARAP GATA6 GIMAP1 GIMAP5 GNLY GPR15 GPR83 GPX3 GRB2 GREM1 GZMB GZMK GZMM HAVCR2 HEY1 HLA-DMA HLA-DPA1 HLA-DPB1 HLA-DRB4 HLA-DRB5 HLA-F HLA-G HPGDS IARS1 IDH3A IFI44 IFI44L IFIT2 IFNA13 IFNA2 IFNG IGLL1 IL12RB1 IL12RB2 IL13RA1 IL16 IL17A IL26 IL2RB IL4R IRAG2 IRF1 IRF8 ITGAL ITIH2 JCHAIN JUNB KIR2DS1 KIR3DL1 KIR3DS1 KLF12 KLRB1 KLRC4 KLRG1 KLRK1 LAMP3 LCK LILRA6 LIME1 LPAR4 LTB MCC MEFV MICB MLH1 MME MMP12 MRE11 MS4A1 MS4A6A MX1 MYC MYH9 MYLK MZB1 NCF2 NOTCH3 NTHL1 NUP107 OAS1 P2RY14 POU2AF1 PPFIBP2 PTCRA RASSF4 REG3G RHOJ RNASE6 RNASEH1 RSAD2 SAMSN1 SAT1 SELL SIGLEC10 STXBP2 TAGLN TAP2 TAPBP TBC1D22A TBX21 TCL1A TGFBR2 TIFAB TMC8 TNFAIP6 TNFRSF13B TNFRSF14 TNFRSF9 TNFSF13B TNFSF4 TRAT1 TWIST1 TXK TXNIP USP6NL VSIR VTCN1 WFDC10B WIPF1 XCL2 XRCC6 ZEB2

Column: 41598_2025_25463_MOESM5_ESM.xlsx-Table_S5_PanImmune_GeneSet-Unnamed_8
Genes (210): ABCB1 ACP5 ADAP2 ADIPOR1 AIF1 AKR1C1 AKT1 AMELX ARL1 ATP6V0A1 B2M BCL11B BMP5 BMPR1A BTK BTLA BUB1B C1S C1orf54 C3AR1 CAPG CCL14 CCL19 CCL2 CCL5 CCN2 CCR5 CCR6 CCR7 CD14 CD19 CD1C CD1E CD2 CD247 CD38 CD47 CD53 CD70 CD79A CD79B CD8A CD8B CD93 CDK4 CDK5R1 CEBPD CEP19 CETN3 CFL1 CLEC10A CLEC14A CMPK2 CPSF2 CR2 CSF2RA CST7 CSTA CTLA4 CTNNB1 CTSG CTSW CXCL10 CXCL11 CXCL13 CXCL14 CXCL16 CXCR6 CYLD DNAJB1 DNMT1 DUSP1 DUSP6 EIF1AY EIF3F ENPP1 ERCC1 FABP5 FAP FCMR FKBP4 FTL GATM GBP5 GNLY GPD1 GPNMB GZMH HAL HAPLN1 HFE HLA-A HLA-DMB HLA-DOA HLA-DPB1 HLA-DRB1 HLA-DRB3 HLA-F HSBP1 ICOS IFI44L IFI6 IFIT1 IFNA21 IFNA6 IGF1 IGSF6 IL12RB2 IL13RA1 IL13RA2 IL17A IL2RG IL4 IL4R IL9 IRF7 IRF8 IRF9 ITGA4 ITK JAK1 JCHAIN KIR2DL1 KIR2DS2 KIR3DL2 KIT KLRC1 KLRD1 KRT20 LAIR1 LAMP3 LRRC32 LTB LYVE1 MAK MAMDC2 MB MEI1 MMP9 MNDA MPG MS4A2 MSH2 NBN NCR1 NEFL NKG7 NLRP12 NPR1 NUP85 OAS2 OSCAR OSM PAMR1 PDE6C PDIA3 PNOC PRF1 PRKCA PSMB8 PSMC4 PTGDS QPCT RAD51AP1 RALGPS2 RB1 RPA4 SEC24C SELL SH2D1A SIGLEC14 SIGLEC5 SLAMF8 SLC30A5 SLC4A3 SMUG1 SPHK1 ST3GAL1 STAG1 STAP1 STAT5B TBC1D10C TFEC TGFB1 THBS1 THEMIS TIGIT TLR2 TLR8 TNFAIP6 TNFAIP8 TNFRSF13C TNFRSF4 TNFSF10 TNFSF14 TNFSF15 TNFSF9 TPSB2 TRIM22 TSPAN14 VAV3 VSNL1 VWF WEE1 WLS WNT10B XAGE1B ZBTB32 ZCCHC2 ZEB1

Column: 41598_2025_25463_MOESM5_ESM.xlsx-Table_S5_PanImmune_GeneSet-Unnamed_9
Genes (198): ADIPOR2 ADRB2 ALDH1A1 AMH AQP9 ARHGAP8 ASPSCR1 ATIC AXIN2 B3GALT2 BANK1 BCL2A1 BIN2 BMP6 BMPR1B C14orf132 C1QA C1orf162 CCL13 CCL15 CCL21 CCL28 CCNE1 CCR2 CCR5 CCR6 CCR7 CD1D CD2 CD22 CD247 CD36 CD38 CD3D CD4 CD48 CD53 CD72 CD79B CDKN1C CEACAM8 CEP57 CFLAR CLEC4A CMPK2 COL17A1 COL4A1 COL5A1 COLEC12 COX6C CR2 CSE1L CSTB CTBS CTPS1 CTSC CTSD CTSZ CXCL10 CXCL13 CXCL16 CXCR2 DDX4 DGKA DIPK2B DOCK2 EIF3G ERCC2 FCRL1 FES FLI1 FLNC FLT3LG FPR1 FUT4 FYN GALC GATA3 GLUD1 GPNMB GPR18 GPR65 GZMA GZMH GZMK HAVCR2 HCK HDC HLA-A HLA-DMA HLA-DOA HLA-DPA1 HLA-DQA1 HLA-DRA HRAS HSPA1A HSPA6 IFI44 IFIT3 IFNA21 IFNA4 IFNG IGFBP3 IGL IL10RB IL13RA2 IL15RA IL17B IL2RB IL3RA IL7R INPP4B IRF7 IRS1 ISG15 ITGAL ITK JCHAIN KCNJ15 KIF11 KIF18A KIR2DL1 KIR2DL3 KIR2DS3 KLRB1 KLRK1 KNL1 LAMP3 LCK LIG1 LYN MAPK14 MERTK MRC1 MS4A1 MSH3 MX1 MYH11 NAP1L4 NCOR2 NEIL1 NEIL2 NEIL3 NR4A3 P2RY10 PADI4 PARPBP PDGFRL PLAGL1 PLK4 PMCH PMEPA1 POLD1 PRF1 PSAT1 PSMB9 PTGDR PTPRC RBP5 RIGI RNASE6 RPL37A S100A12 SELL SLAMF6 SLCO3A1 SLPI SMO SORL1 SPIB SPP1 ST8SIA1 STAT1 SYT17 TAGLN TBX21 TESPA1 TFEC TGFB1I1 TIE1 TIMP2 TNFRSF14 TNFRSF17 TNFRSF25 TNFRSF4 TNFSF15 TNFSF18 TSEN54 UBR5 USP18 VAV1 VEGFA VSIR WDR83OS XCR1 YWHAZ ZEB2 ZNF3

Column: 41598_2025_25463_MOESM5_ESM.xlsx-Table_S5_PanImmune_GeneSet-Unnamed_10
Genes (193): ADRB1 ALDOB ANAPC15 ANGPTL5 AOX1 APEX2 BATF BBC3 BHLHE41 BMP2 BMP7 BMPR2 C1QB C3 C3AR1 C5AR1 CAPZA1 CASP8 CAV1 CCL13 CCL15 CCL16 CCL19 CCL2 CCL27 CCL5 CCNA2 CCR7 CCR8 CCR9 CD1E CD244 CD33 CD37 CD48 CD53 CD68 CD7 CD74 CD80 CD8A CDKN2A CEP85L CIITA COX7B CSF2 CSF3R CTSD CXCL10 CXCL3 CXCL9 CXCR3 DAXX DDX60 DYNC2I2 EDN1 EDNRB EIF3H EMILIN2 ERCC3 EVI2B EXOSC9 FBXW7 FCGR3B FCMR FCRL2 FCRLA FOSB FPR1 FXYD3 GATA2 GM2A GNAI1 GNG7 GNLY GPC4 GPR65 GSTA4 GXYLT2 GZMB GZMH GZMK GZMM HIVEP2 HLA-DPA1 HLA-DPB1 HLA-DQA1 HLA-DQA2 HLA-DQB1 HLA-DRA HMGN2 HSPA1B HVCN1 ICOS IDO1 IFI6 IFIT3 IFNA4 IFNA5 IGF2 IGL IL12A IL15RA IL17C IL17RA IL21R IL2RB IL2RG IL4R IRF1 ITGA2B ITGA9 ITGAM ITK KDR KIR2DL2 KIR2DL3 KIR2DS4 KIR2DS5 KLRB1 LAG3 LAIR1 LAMC1 LAT LCK LILRB4 LTB MCM2 MCM3AP MED1 MEGF9 MMP19 MRC1 MS4A6A MX2 MXRA7 MYO1F NEIL2 NIPAL4 NKG7 NMI NMU OAS1 P2RX5 PALLD PAX5 PCNA PDCD1 PLEK POLD2 PRF1 PTGDS RBP4 RFLNB RGS1 RIGI RPL11 RSAD2 RTP4 SELL SEMA3B SH2D1B SIGIRR SLAMF1 SLPI SOX5 SSX3 SYNPO TAGAP TAP1 TBC1D5 TBX21 TCL1A TGFB3 TNF TNFAIP3 TNFRSF10C TNFRSF17 TNFRSF18 TNFSF18 TNFSF4 TNFSF8 TRANK1 TRERF1 UBD UPP1 VAV2 XRCC6 YWHAH ZAP70 ZBTB46 ZC3HAV1 ZCCHC2

Column: 41598_2025_25463_MOESM5_ESM.xlsx-Table_S5_PanImmune_GeneSet-Unnamed_11
Genes (187): ACTG2 ADGRL4 ADRB2 AKR1B1 ANGPTL7 AOC3 ARHGAP30 ASF1A BACH2 BCCIP BLK BMP8A C11orf96 C2 CAMTA1 CCL16 CCL17 CCL19 CCL26 CCL4 CCL5 CCNB1 CCR3 CCR7 CCR8 CCR9 CD163 CD2 CD27 CD34 CD4 CD40 CD59 CD72 CD79A CDKN2B CLC CLEC7A CLTB CSF3 CTLA4 CTNS CTSS CXCL10 CXCL5 CXCL8 CXCL9 CXCR2 CXCR3 CXCR5 CYBB CYP27B1 DDX17 DEPDC5 DGKZ DHX58 DPYD DYRK2 DYSF E2F3 EIF3K ELANE ERCC4 ESAM FCN1 FCRL5 FPR2 FSTL3 FYN GABRQ GALNT18 GNLY GSS GSTA4 GUSB GZMA GZMB GZMH HAVCR1 HDC HERC6 HLA-DMA HLA-DOB HLA-DQA1 HLA-DQB1 HLA-DRB5 HLA-F HSPA2 ICOS IDO1 IFI16 IFI27 IFI35 IFIT1B IFIT2 IFNA6 IFNA8 IGLL5 IL17D IL17RB IL2RA IL2RB IL2RG IRGM ISG20 ITGB8 ITK JAK1 JUN KIF2C KIR2DL3 KIR2DL4 KIR3DL1 KIR3DL3 KLRB1 KLRC1 KMT2A LCK LCN2 LCP2 LGALS1 LST1 LY86 MAL MAP2K6 MBP MC5R MCM3 MECOM MFAP2 MGAM MS4A7 MX1 MX2 MYCL NEIL3 NKG7 NOS2 NT5E NTN3 NUCB2 OAS2 PCOLCE2 PHEX PID1 PIM2 PLAC8 PMS2 POLD4 POLL PPM1A PRDM13 PRRG3 PSAP PTGIR PTGS1 PTGS2 RAC1 RBM15 RPP40 SAMSN1 SELL SFRP2 SLA2 SLAMF1 SLC16A7 SLC25A37 SOCS3 SRGN STAT1 STAT5A TBC1D10C TBXA2R TGFBI TGFBR1 TIGIT TNFRSF18 TNFRSF8 TNFSF14 TNFSF4 TRB TREM2 VAV1 WDR11 WEE1 YPEL2 ZBTB16

Column: 41598_2025_25463_MOESM5_ESM.xlsx-Table_S5_PanImmune_GeneSet-Unnamed_12
Genes (176): ABO ADAM8 AGTR1 AKR7A3 AKT3 ALOX5AP ANKRD28 APEX1 APLN BCL6 BMP8B C3AR1 CAV1 CCL17 CCL18 CCL21 CCL25 CCL3L1 CCL4 CCL5 CCNB2 CCR9 CCRL2 CD2 CD200 CD27 CD38 CD3E CD40 CD5 CD58 CD68 CD70 CD79A CD79B CD8A CDC5L CDKN2C CHIT1 COCH COL6A1 CREB5 CSF3R CST7 CTSG CTSK CXCL10 CXCL11 CXCL5 CXCL9 DENND5A DTX3L ELAPOR1 EMCN ERBB3 ERCC5 FAU FCAR FCER1A FCGBP FCMR FCRL2 FES FGF3 FOSB FPR3 FRYL FZD2 GATA2 GUCA1A GZMH GZMK H1-2 HAVCR2 HELLS HIF3A HLA-C HLA-DMB HLA-DOA HLA-DQA1 HLA-DQA2 HLA-DQB2 HMGB1 HSPA8 HSPB1 HVCN1 IDO2 IFI27 IFI44L IFIT1 IFNA5 IFNA7 IGH IL10 IL17F IL17RA IL17RC IL1RN IL2RG IL7R IRF8 ITGA5 ITGB1 ITM2A JUN KIR2DL4 KIR2DS5 KIR3DL2 KLRC1 KLRK1 KYNU LCK LMNB1 LPL LST1 LTB LTK MAFB MAOA MAPK3 MCEMP1 MCM4 MMP15 MRGPRX3 MT3 MYLK NKG7 OAS1 OAS3 OBSL1 P2RY14 PASK PCM1 PMAIP1 POLD1 PTGER2 PTPRB RAB1A RAC2 RAD51 RALB RASSF4 RER1 RFX7 RIGI RNASE3 RPS6KB1 RUNX3 SIGLEC1 SIK1 SIT1 SLAMF1 SLC15A3 SMAD2 SP140 SPN SPOCK2 SRGN SRPK2 SRSF7 STAT5B STEAP4 TAL1 TAP1 TGFBR1 TGFBR2 TMSB15A TNFRSF19 TNFSF8 TRAT1 TYK2 UQCR10 VPS53 VWA5A XPC ZAP70

Column: 41598_2025_25463_MOESM5_ESM.xlsx-Table_S5_PanImmune_GeneSet-Unnamed_13
Genes (180): AGTR2 AIMP2 AMPD1 ANOS1 APBA2 APEX1 APEX2 APOL3 AREG ARG1 BCL11B BCL2A1 BCL2L14 BRCA2 C1R C1orf21 C5AR1 CARD9 CCL18 CCL19 CCL20 CCL24 CCL4 CCL5 CCN5 CCNE2 CCR7 CD14 CD2 CD27 CD38 CD3D CD40LG CD69 CD70 CD79B CD83 CD8B CDKN2D CEACAM3 CENPF CFP CHST15 CLEC10A CMKLR1 CORO1A CSF2RB CTSW CXCL11 CXCL13 CXCL17 CXCL8 CXCL9 CYSLTR2 DMBT1 DPP4 DUSP2 DYSF EAF2 ENTPD1 EPSTI1 ERCC6 ESAM EWSR1 FABP4 FCGR1A FCMR FCRL1 FCRLA FGR FHIP1A FLI1 GBP7 GDF1 GMPR GPR171 GPR27 GZMH HERC6 HLA-DMA HLA-DOA HLA-DOB HLA-DQA2 HLA-DRA HLA-DRB1 HLA-E HSPA4 IFNA7 IFNA8 IGFBP3 IL17C IL17RB IL17RD IL18 IL1B IL21R IL2RB IL2RG ITGB2 ITK JCHAIN JUN KIR2DL5A KIR2DS2 KIR3DL3 KLRC1 KLRC2 LAIR2 LAMP2 LAX1 LCP2 LGALS9 LY86 MCM5 MS4A2 MSN MX2 MZB1 NCAM1 NCKAP1L NFKBIA NID1 NKG7 NTRK1 OAS1 OAS2 OSBPL10 P2RX5 PBK PBX4 PDGFRA PLA2G7 POLD2 PRF1 PRTN3 PTPN7 PTPRC PVALB RAC3 RACK1 RAD51C RAMP1 RNASE2 RRM2 RTP4 S100A2 S100A4 S100A8 SEC14L1 SELL SH2D1A SIGLEC6 SIRPG SLA SLC2A5 SP140 SPARCL1 SPI1 SRSF10 ST3GAL6 ST8SIA4 STAB1 STEEP1 TACSTD2 TAGAP TAP2 TAS2R5 TECPR2 TGFBR3 TGIF1 TLR9 TNFRSF14 TNFRSF1A TNFSF9 TPM1 TRA UBE2C UQCRB VPS28 ZCCHC24

Column: 41598_2025_25463_MOESM5_ESM.xlsx-Table_S5_PanImmune_GeneSet-Unnamed_14
Genes (167): ABCG2 ADIPOQ AICDA AIM2 AMHR2 AMPD3 ANAPC10 ANK1 AQP9 ARG2 ARID3A ARTN BEND4 BRIP1 C1S CCL19 CCL2 CCL23 CCL4 CCL4L1 CCL5 CCN1 CCR1 CCRL2 CD151 CD180 CD226 CD247 CD28 CD6 CD69 CD74 CD79A CD86 CDC20 CDH17 CFLAR CHEK1 CLEC5A CLEC7A COL9A3 CR2 CST7 CTSS CX3CR1 CXCL10 CXCL11 CXCL5 CXCL6 CXCR6 CYBB EBI3 ECM1 EGFL6 ELANE EMCN ESM1 FBXO6 FCER2 FCRL1 FHL1 FN1 FSCN1 FUT5 GDF10 GNS GPRC5C GTF2H1 GTF3C1 HAUS3 HDC HK3 HLA-A HLA-DOB HLA-DPA1 HLA-DQB1 HLA-DRB1 HRH4 HSPA14 IFI6 IFIT3 IFNA14 IFNB1 IGK IGL IL17RC IL17RE IL18 IL19 IL23A INHBB IRF1 IRF8 JAK1 JCHAIN KLRC1 KLRC2 KLRC3 KLRK1 LAMP2 LAT LCK LIG1 LIG3 LSP1 MANF MARCO MATN1 MCM6 MPL MYB NACA NPTXR OAS2 OAS3 OASL OGT PDE4B PHC3 PIK3CD PLAU PLCL2 PLTP POLD4 PPP3CA PRDX1 PROS1 PSMB9 PTPRC PXDC1 RAD51B RARA RCC1 RIPOR2 RORA RRP12 S100A10 S100A12 S100A9 SAMD3 SELL SGCE SH2D1A SIRPG SLAMF7 SLC6A4 SNX20 STAB1 TBCD THBS1 TIMD4 TIMP1 TLE3 TLR2 TLR7 TMBIM6 TNFAIP2 TNFRSF17 TNFRSF1B TNFSF14 TOB1 TSHR VCAN VPREB3 WIPF1 ZAP70 ZC3H15

Column: 41598_2025_25463_MOESM5_ESM.xlsx-Table_S5_PanImmune_GeneSet-Unnamed_15
Genes (176): ACAP1 ADAMTS3 ADCY1 AGFG2 ANGPT1 APBA2 APOBEC3G APOE APOL3 AVP B2M BIN1 BST2 C3AR1 CCL2 CCL20 CCL22 CCL26 CCL3L3 CCL4 CCL5 CCR7 CCRL2 CD1A CD2 CD244 CD27 CD37 CD38 CD3D CD40 CD52 CD69 CD8A CD8B CD96 CDC6 CDNF CEACAM8 CLC CLEC10A CMA1 CMKLR1 COL16A1 CREB1 CXCL1 CXCL10 CXCL11 CXCL8 CXCR3 CXCR4 CYBB DAPK2 DDX55 DSC3 EBF1 FAM124B FCGR2B FCGR2C FCGR3B FCMR FCRL3 FCRL4 FGF18 FUCA1 GBP1 GDF11 GRN GTF2H2 HELLS HERC5 HIPK2 HLA-DMA HLA-DOB HLA-DPB1 HLA-DQA1 HLA-DQB2 HLA-DRB5 HNMT HOXA1 HPSE HSPA5 IFIT3 IFNA16 IFNE IFT80 IL17RD IL18R1 IL1A IL2RB IL6ST IPCEF1 IRAG2 ITK JAG2 JAK3 JAM3 KIR2DS1 KLF4 KLRC2 KLRC3 KLRD1 KLRF1 LAG3 LAPTM5 LAT LDLRAD4 LEPROTL1 LIG3 LPXN LTB LY86 MAD2L2 MAPK7 MCM7 ME1 MGP MICB MMP25 MXRA5 NFATC3 NFATC4 NFIB NKG7 NOS1 OFD1 OSBP2 PDCD1 PFDN5 PLA2G4A PLIN1 PNOC PPP3CB PRC1 PRSS23 PSMB8 RAD51D RDX RFC1 RNASE2 ROBO4 RPA1 RPL23 S1PR4 SCG2 SCML4 SELPLG SEMA3F SEMA7A SIGLEC1 SLAMF6 SLC15A3 SLCO2B1 SMAD4 SP140 TBX21 TGIF2 THEMIS TMEM119 TNFRSF10C TNFRSF17 TNFRSF1B TNFRSF21 TNFSF14 TNIK TREM1 TXNDC5 UBE2C UPK3A UVRAG VTA1 WASHC4 WNT7B XRCC1 ZNF362 ZWINT

Column: 41598_2025_25463_MOESM5_ESM.xlsx-Table_S5_PanImmune_GeneSet-Unnamed_16
Genes (163): ABCB4 ADAMDEC1 ADH1B ANG ANGPT4 ARTN AZU1 BCL11B BCL2A1 BIRC3 C1QB C1S C1orf54 C5AR1 CASP8 CAT CBLB CCL17 CCL20 CCL21 CCL23 CCL3 CCN2 CD160 CD163 CD247 CD3E CD3G CD40LG CD48 CD53 CD69 CD80 CD8A CD8B CDCA2 CHRM3 CORO1A CSNK2A1 CTSB CX3CR1 CXCL11 CXCL12 CXCL6 CXCR4 CXCR5 DAZAP2 DNASE2B DOCK2 DUSP5 EID1 ELANE ENG EPHB3 EXO1 EXOSC8 FAXDC2 FCGR3A FCN1 FKBP9 FPR1 FUT5 GBP4 GBP5 GBP6 GDF15 GLDC GNLY GTF2H3 GZMH HCK HECW2 HLA-DOA HLA-DQA1 HLA-DQB3 HRH1 HSPA6 ID1 IFI44L IFNA10 IFNG IL17RE IL18BP IL18RAP IL1B IL4R KLHL6 KLRC3 KLRC4 KLRK1 KRT86 LAT LGMN LTK MACC1 MAGED1 MAN1A1 MGP MMP3 MPG MRC2 MS4A1 NCALD NCOA4 NDUFB9 NIBAN3 NOS2 OIP5 PCNA PGGHG PKD2L2 PNKP PORCN PPARG PPP1R16B PPP3CC PRF1 PRKCB PSME1 PTPN6 PTPRJ RAB27B RAD52 RFC2 RGS1 RHOQ RIPOR2 RNASE6 RPL10 RPS6KA2 RPS7 RSAD2 S1PR5 SAMD3 SAMD9 SDCBP SH3PXD2A SIGLEC8 SIK1 SKAP1 SLAMF1 SLC18A2 SLC7A7 STAB1 STAG2 STEAP4 TAGAP TAP1 TEC TGFB1I1 TMEM37 TNFRSF25 TNFRSF6B TNFSF8 TNIP2 TOX TSPAN32 UBA52 UBE2L3 USP6NL VSIG4 ZAP70 ZFP36L2

Column: 41598_2025_25463_MOESM5_ESM.xlsx-Table_S5_PanImmune_GeneSet-Unnamed_17
Genes (164): ADA ADAM12 ADAMDEC1 ADAMTSL2 AIM2 ALDH1A2 ANGPT2 ANGPTL1 ANP32B APLF AVP BAMBI BANK1 BCL2A1 BDNF BEX3 BIRC5 BLNK BTG2 BTNL8 CAMLG CCDC69 CCL20 CCL21 CCL22 CCL4 CCL5 CCL7 CCR7 CD2 CD247 CD300A CD3G CD4 CD6 CD79A CDCA3 CENPO CLEC5A CNR2 COL4A4 CRABP1 CREB5 CSF1R CTLA4 CTNNB1 CTSE CXCL1 CXCL13 CXCL9 CXCR3 CXCR5 DAPP1 DUSP2 DUSP4 EEF2 EGR2 ELANE ETV5 EVI2B EVI5 EYA4 FCGR1A FCRL1 FHL1 GADD45A GBP3 GDF2 GIMAP5 GLT1D1 GPR137B GPSM3 GSTZ1 GTF2H4 GZMB HCK HELZ2 HERC6 HHIP HLA-DOB HLA-DPA1 HLA-DQB1 HMOX1 HSPA9 IFI44 IFITM1 IFNA17 IFNK IGK IL18R1 IL1R1 IL1R2 IL38 ISLR KIR2DS2 KLRD1 KLRG1 LAIR2 LONRF3 LRP8 MAP2K1 MLPH MNDA MPZL1 MUTYH MXRA7 NCK1 NIBAN3 NOS3 NTN3 PARM1 PDCD1 PDIA4 PILRA PKM POLE3 PPP3R1 PQBP1 PTPN11 PTPRCAP PTTG2 RAP1GAP RFC3 RIGI RNASE2 RNASE6 ROCK2 RPA1 RPL10L RPS9 S1PR4 SASH3 SCG2 SELL SIGLEC5 SLA SLA2 SLAMF8 SLC7A10 SPARCL1 SPIB SPP1 STAP1 STAT4 TAGLN TAP1 TCF7 TEK TFEC TGFA TIGIT TIMM8A TNFRSF18 TNFRSF25 TNFRSF4 TRAT1 TREM2 TRIB2 TYRO3 UROS USP9Y VAMP8 VPS37B ZNF165

Column: 41598_2025_25463_MOESM5_ESM.xlsx-Table_S5_PanImmune_GeneSet-Unnamed_18
Genes (165): ADAMTS12 ADCYAP1 ADGRE3 ADGRG3 AHCYL1 ANGPTL2 ANK1 APOBEC3A ARHGAP15 ATF7IP AZU1 BMP1 BMP7 CAVIN2 CBX1 CCL1 CCL13 CCL19 CCL22 CCL23 CCL4L1 CCL5 CCND2 CCR5 CD19 CD1E CD2 CD274 CD3E CD4 CD40LG CD48 CD79B CD8A CD8B CDC7 CDCA5 CFP CLEC7A CORO2A CTHRC1 CTSL CTSS CTSW CXCL12 CXCL2 CXCR4 CXCR6 CYCS DAB1 DCN DDX50 DDX60 DST DYNLL1 ECT2 EGR2 EGR3 EML6 ENTPD1 EVI2B F3 FCRL2 FILIP1 FN1 FOS FOSB FOXP3 GADD45G GDF3 GLDC GMFG GNLY GPR183 GRB2 GZMA HCK HERC5 HLA-DPA1 HLA-DQB2 HLA-DRA HSPA13 ICAM1 IDO1 IFIT1 IFNW1 IKZF1 IL18RAP IL1B IL1R2 IL1RN IL22 IL2RB IL36RN IL4R ITK KAT6A KDR KIAA0930 KNTC1 LEP LRRK2 LTA MDM2 MMP2 MMP9 NCF1 NCK2 NECTIN3 NTHL1 PARP1 PARVG PDCD1 PECAM1 PIK3IP1 PLXNC1 PNO1 POLA1 PPP3R1 PPP3R2 PRF1 PTPN6 PTPRC PTPRCAP PYHIN1 RAE1 RFC4 RGS5 RPA2 RPA4 RPL11 RPS24 RRAD S100A12 S1PR1 SAMSN1 SBK1 SEL1L3 SERTAD2 SHB SIGLEC9 SIRPG SIT1 SLC7A8 SMAD1 SNRPD1 SPAG4 SPN STAP1 STX4 SYNJ1 TCL1A TF TGFB1 TGFBI THBD TMA7 TNFAIP3 TNFRSF11A TNFRSF6B TNFSF18 TRIB2 UBE2J1 USP6NL VNN2

Column: 41598_2025_25463_MOESM5_ESM.xlsx-Table_S5_PanImmune_GeneSet-Unnamed_19
Genes (163): A2M ADAMDEC1 ADCY7 ADGRE3 AHSA1 AIF1 AKAP12 ANGPTL3 AOAH APOBEC3G ARHGAP20 ARHGAP25 BAK1 BATF3 BCL2A1 BDNF BMP10 BORA C1orf21 CCL13 CCL14 CCL18 CCL21 CCL23 CCL24 CCL3L3 CCNA1 CCNG2 CD163 CD27 CD34 CD37 CD3D CD40 CD52 CD68 CD79A CDCA7 CHP2 CLIC2 COL5A2 COX7A2L CRYAB CSF3 CTSS CXCL1 CXCL11 CXCL13 CXCR5 CYSLTR1 DBF4 DGKI DSEL EIF4EBP1 EMP1 FABP4 FCER1A FCER1G FCRL3 FCRLA FOXP3 GBP1 GBP2 GDF5 GNPTAB GPR18 GREM1 GSTT1 GZMA GZMH HCK HELZ2 HERC6 HLA-DPB1 HLA-DRA ICAM2 IFITM2 IGL IL10 IL17RC IL1R1 IL1RAP IL2 IL36A IL4R INKA2 INPP5F ISG15 ITGA5 ITK ITM2C JCHAIN JUN KLHL21 KLRF1 LAG3 LIG1 LILRA6 LIME1 LTB MAGEA4 MEF2C MICAL2 MMRN1 NFE2L3 NPL NRP1 NRP2 OGG1 PARP2 PELO PF4 PLPP3 PNPLA6 POLD1 POMT1 PPBP PPP3R2 PSAT1 PSMD4 PTGES2 PTPN11 PTPRCAP RASGRP3 REPS1 RFC5 RIPOR2 RNASE2 RPA3 RPL12 RPP25 RPS6 RTP4 RUBCNL SAMD3 SAMSN1 SELL SELPLG SERPINE1 SHC1 SIGLEC7 SIRPG SKAP1 SLA2 SLC16A1 SLC24A3 SPRTN TFEC THBS4 TMC6 TNFRSF10C TNFRSF25 TNFRSF8 TNS1 TOX4 TUBB6 USP24 VAV3 VCAM1 VIM XCL1 YME1L1 ZEB1

Column: 41598_2025_25463_MOESM5_ESM.xlsx-Table_S5_PanImmune_GeneSet-Unnamed_20
Genes (156): ADAM28 ADGRG1 ADGRG3 ADRB2 ANGPTL4 ANTXR2 APBA2 APOBEC3G ATP10D BLM BMP1 BMP15 BTLA CALB2 CALCRL CCL11 CCL17 CCL18 CCL23 CCL24 CCL25 CCL28 CCL3L3 CCL4 CCNL2 CCT6B CD19 CD2 CD37 CD3E CD48 CD6 CD74 CD83 CD84 CDCA8 CHP2 CLEC4A CNIH3 COL4A2 CRISPLD2 CSF2 CXCL2 CXCR1 CXCR6 CYBB CYSLTR2 DDX17 DHFR DLC1 DOCK9 DRC2 EPHB2 EPS15 EZH2 F12 FAP FCER1G FCGRT FCRL5 FERMT2 FERMT3 FGL2 FOSB FOSL1 GBP4 GDF6 GM2A GTF2H5 HCST HK3 HLA-DQA1 HLA-DRB1 HS2ST1 HSH2D HSPA12A ICAM1 ICOS IDO1 IFIH1 IGFBP5 IGFBP7 IGH IL17RA IL1R2 IL2 IL20 IL33R IL37 INA IRAG2 ITGAL JAM2 KLRG1 LAMP3 LILRB2 LY86 MAPK8 MMRN2 MS4A6A MX1 NFAT5 NFIA NOL11 NT5C PARP3 PASK PCNA PLA2G6 PLA2G7 PNOC POLD2 PPP2R5C PRX PSPC1 PTGDR2 PTGER2 PTPN7 PTPRCAP RAB38 RGS13 RHOD RIPOR2 RPA1 RPL13 RPL27 RSAD2 RUBCN RUBCNL SH2D1A SH2D1B SIGLEC10 SLC22A4 SNURF SPATA20 SPRY1 SYK TEX264 TIAM1 TNFRSF9 TNFSF12 TNFSF15 TP53 TPM1 TRADD TRAT1 TREM2 TTC7A UBA7 UHMK1 VAV1 WDR77 WWTR1 XCL1 YWHAQ ZNF609

Column: 41598_2025_25463_MOESM5_ESM.xlsx-Table_S5_PanImmune_GeneSet-Unnamed_21
Genes (146): ACKR3 ADAMDEC1 ADGRG1 ADRM1 ADSS1 AMPD1 ANGPT2 ANGPTL6 APOBEC3A ARHGAP10 ARHGAP15 ARHGAP9 BCL2A1 BIRC3 BMP10 BMP2 BTK CALD1 CCL16 CCL22 CCL25 CCL26 CCR2 CCR7 CCT5 CD247 CD27 CD274 CD302 CD40 CD6 CD69 CD86 CD8A CDK1 CDK5R1 CHEK1 COL15A1 COL16A1 CRH CSF1 CXCL12 CXCL3 CXCL8 CXCR6 CYP27B1 DHRS2 DTL EDNRA ELK1 ETV7 EVI2B EXOC6 FADD FBLN1 FCGRT FCMR FCRLA FEN1 FZD2 FZR1 GATM GBP1 GDF7 GGT1 GPR171 HCK HLA-DQB1 HMGB1 HS3ST1 HSPA12B ICAM2 IFI16 IFITM2 IL12A IL17F IL18R1 IL18RAP IL1RAP IL21 IL36B IL36R IRF8 ITGB2 KBTBD11 KCNJ2 KIT LAT LGALS3BP LILRB2 LILRB3 LRRC42 LST1 LY96 MARCKSL1 MGMT MICAL3 MNAT1 MOG MRTFB MYCT1 NFAT5 NFATC1 NR4A1 P2RX1 PDCD1 PDIA3 PF4 PIK3IP1 POLE POLE3 PRKCB PROS1 PSMA6 RASGRP2 RNF128 RPA2 RPL13A RPP38 RPS21 RRAGD RSAD2 SCARB2 SCML4 SELPLG SLC25A12 SLC7A7 SPOCK1 SSBP1 STAT1 TBX21 TECPR2 TESPA1 TIAM1 TMED2 TNC TNFRSF8 TPK1 TRAPPC9 TSPAN9 UBE2J1 UCP2 USP18 VAV2 VNN1 WDHD1

Column: 41598_2025_25463_MOESM5_ESM.xlsx-Table_S5_PanImmune_GeneSet-Unnamed_22
Genes (146): ADA2 AKAP12 ALKBH2 ANKRD22 APLNR APOC4 APOL3 ARRB2 ATF2 BACH2 BCAT1 BIRC5 BLK BMP15 BMP2K BMP3 BNIP3L BRCA2 C1R C1orf162 CCL15 CCL2 CCL26 CCL27 CD247 CD4 CD69 CD96 CDC14B CDKN3 CHEK2 CLC CLEC9A CLIC3 COX7B CSF1R CSF2RB CXCL14 CYBRD1 CYSLTR1 DCSTAMP DEFB103A DHX58 DPEP2 E2F7 EDNRB EFEMP1 EIF1 EPHA2 FAS FCMR FGF18 FOSB FOXJ1 FST GABARAP GDE1 GDF9 GLIPR1 GPR171 GPR18 GPR25 GRAP2 GZMA HES1 HFE HLA-DMB HLA-DOB HLA-DQB2 HLA-DRB3 HNRNPH1 HSP90AA1 HSPA4L IFI35 IKZF4 IL12B IL20RA IL22 IL2RA IL32 IL33R IL36G IRF4 ITGAL ITGB4 KLRB1 KLRK1 KRIT1 KRT18 KYNU LRRC25 LRRN3 LTB MINPP1 MMP9 MS4A6A MYBL1 NFATC1 NFATC2 NMI NOP16 OAS3 PALMD PARP9 PCNA PDCD1LG2 PDIA3 PECAM1 PHLDA1 POLB POLE2 PRF1 PTK2B PTPN13 PTPRC RGS18 RPA3 RPL14 SAMD3 SAMSN1 SCIMP SELL SH2D3C SHROOM1 SIGLEC1 SIK1 SLC15A3 SLC25A37 SPIB SPOCK2 SRA1 SUSD6 TAL1 TAP1 TESPA1 THUMPD1 TIMM13 TLR1 TNFSF8 TSPAN33 UBE2W ULBP1 XCL1 ZAP70 ZNF205 ZNF367
